Paper: PMC9922303
Gene lists read by software from the paper's tables and supplementary files (Rummagene). Names were converted to human gene symbols, whatever the organism studied; row order is not kept.

Column: 41467_2023_36421_MOESM4_ESM.csv--tfbs
Caption: groups had significantly different substitution rates between the foreground and background lineages (Supplementary Data **1)**  Supplementary Data 1
Genes (158): ARID3A, ATF1, ATF2, ATF3, BACH1, BATF, BCL11A, BCL3, BCLAF1, BDP1, BHLHE40, BRCA1, BRF1, BRF2, CBX3, CCNT2, CEBPB, CEBPD, CHD1, CHD2, CREB1, CTBP2, CTCF, CTCFL, E2F1, E2F4, E2F6, EBF1, EGR1, ELF1, ELK1, ELK4, EP300, ESR1, ESRRA, ETS1, EZH2, FOS, FOSL1, FOSL2, FOXA1, FOXA2, FOXM1, FOXP2, GABPA, GATA1, GATA2, GATA3, GTF2B, GTF2F1, GTF3C2, HDAC1, HDAC2, HDAC6, HDAC8, HMGN3, HNF4A, HNF4G, HSF1, IKZF1, IRF1, IRF3, IRF4, JUN, JUNB, JUND, KDM5A, KDM5B, MAFF, MAFK, MAX, MAZ, MBD4, MEF2A, MEF2C, MTA3, MXI1, MYBL2, MYC, NANOG, NELFE, NFATC1, NFE2, NFIC, NFYA, NFYB, NR2C2, NR2F2, NR3C1, NRF1, PAX5, PBX3, PHF8, PML, POLR2A, POLR3A, POLR3G, POU2F2, POU5F1, PPARGC1A, PRDM1, RAD21, RBBP5, RCOR1, RELA, REST, RFX5, RUNX3, RXRA, SAP30, SETDB1, SIN3A, SIRT6, SIX5, SMARCA4, SMARCB1, SMARCC1, SMARCC2, SMC3, SP1, SP2, SP4, SPI1, SREBF1, SRF, STAT1, STAT2, STAT3, STAT5A, SUPT20H, SUZ12, TAF1, TAF7, TAL1, TBL1XR1, TBP, TCF12, TCF3, TCF7L2, TEAD4, TFAP2A, TFAP2C, THAP1, TRIM28, UBTF, USF1, USF2, WRNIP1, YY1, ZBTB33, ZBTB7A, ZEB1, ZKSCAN1, ZNF143, ZNF217, ZNF263, ZNF274, ZZZ3

Column: 41467_2023_Article_36421.nxml--TFBS_group
Caption: We observed that 78% of Pol III binding sites were under accelerated evolution (Table **1**)  Numbers of accelerated TFBSs estimated by the phylogenetic mixture modelPol III bindingBDP1POU5F1-NANOG bindingPOU5F1FOXP2NANOGNRF1
Genes (5): BDP1, FOXP2, NANOG, NRF1, POU5F1
